Paper: PMC9548565 (part 2 of 5)
Source: Rummagene, which extracts columns of genes from supplementary tables. Genes are given as human symbols even where the study used another organism, and not in the table's order.

Column: Table2.XLSX-Table_S2_3-Unnamed_12
Caption: Click here for additional data file
Genes (1250): ABCD2 ABCF2 ABCG8 ABHD17A ABHD2 ACOT7 ACSL1 ACSL6 ADAM11 ADAM28 ADCY4 ADD2 ADGRF3 ADRA1A ADSS2 AFAP1 AFF3 AFG1L AGBL2 AGBL5 AGER AGFG1 AGPAT2 AGPAT3 AGTPBP1 AHI1 AIFM2 AIMP1 AK6 AKAP1 AKAP14 AKAP6 AKNA AKR1D1 ALB ALDH1A2 ALMS1 ALPI ALX1 ANGEL1 ANK3 ANKAR ANKRD34C ANKRD42 ANKRD55 ANKS1B ANO4 ANTXRL AP2B1 APOA5 AQP11 AQP9 ARHGAP19 ARHGAP24 ARHGEF39 ARID2 ARID3A ARIH1 ARL2BP ARL3 ARL9 ARMC12 ART5 ASAP2 ASB14 ASB5 ASCC2 ASPM ASPSCR1 ASXL3 ATF3 ATF7IP2 ATG10 ATG4D ATL1 ATOSB ATOX1 ATP4A ATPAF2 ATXN2L ATXN3 AUNIP AURKA AURKAIP1 AURKB AXDND1 AZGP1 B4GALNT1 B9D1 BAG4 BAG5 BAG6 BBOF1 BBS9 BCL11A BCL2A1 BCL2L13 BCL2L14 BEST3 BIRC5 BLNK BLTP3A BOLL BORCS6 BPIFA2 BRINP1 BSN BTAF1 BTBD1 BUB1 C1GALT1 CA2 CAB39L CABCOCO1 CABYR CACNA2D1 CACNA2D4 CACNB4 CACNG2 CADM2 CALCOCO2 CALM3 CALN1 CAMK2A CAMK4 CAMKV CAMSAP2 CAPS2 CARD11 CARHSP1 CARM1 CAST CATSPERT CC2D2B CCDC121 CCDC126 CCDC136 CCDC146 CCDC148 CCDC15 CCDC150 CCDC152 CCDC171 CCDC178 CCDC18 CCDC185 CCDC28A CCDC30 CCDC34 CCDC42 CCDC62 CCDC81 CCDC82 CCDC83 CCDC85A CCDC88A CCDC89 CCDC91 CCER1 CCIN CCN6 CCNA1 CCNB1 CCNE1 CCNF CCNK CCNO CCNY CCP110 CCR6 CCSER2 CCT3 CCT8L2 CD109 CD164L2 CD40 CD70 CD80 CD96 CDADC1 CDC14A CDC20 CDC25C CDCA3 CDH12 CDH20 CDH6 CDHR4 CDK14 CDK5RAP2 CDKAL1 CDKL2 CDKL3 CDKL4 CDKN2C CDKN3 CDR2 CDS1 CDX1 CEBPA CELF6 CENPE CENPL CENPP CENPT CEP112 CEP120 CEP128 CEP350 CEP41 CEP43 CEP44 CEP55 CEP57 CEP63 CEP76 CEP85L CERT1 CETN1 CFAP206 CFAP210 CFAP221 CFAP251 CFAP263 CFAP43 CFAP45 CFAP57 CFAP61 CFAP70 CFAP73 CHAC1 CHCHD3 CHD5 CHIA CHKA CHN2 CHORDC1 CHTF18 CIDEA CILP CIMAP3 CISD1 CLCN1 CLDN19 CLEC12A CLGN CLIP1 CLIP4 CLMN CLPB CLVS1 CMKLR2 CMPK1 CNIH2 CNIH3 CNOT10 CNTLN CNTN2 CNTN6 CNTRL COA8 COG8 COIL CPA1 CPEB2 CPEB3 CPEB4 CPLX4 CPN1 CPT1B CRAT CRB1 CREM CRIP3 CSMD2 CSMD3 CSNK1G2 CSNK2A1 CSPG5 CSRP3 CTNNA2 CTSF CTXN1 CUL3 CUX2 CXCL11 CXCL8 DAGLA DAW1 DBF4 DCAF1 DCAF16 DCAF17 DCDC2 DCLK1 DCUN1D1 DCUN1D3 DDIAS DDX20 DDX25 DDX4 DENND1B DEPDC1 DEPDC1B DES DESI1 DEUP1 DGAT1 DGKH DIABLO DIAPH3 DIS3 DLGAP2 DMRTA2 DNAAF4 DNAH1 DNAH2 DNAH3 DNAH6 DNAI4 DNAI7 DNAJB1 DNAJB13 DNAJB5 DNAJC21 DNAJC28 DNALI1 DNASE1L3 DNASE2B DNHD1 DNPEP DOT1L DPY19L2 DPYSL5 DR1 DRAM1 DRAXIN DRC2 DRC4 DRC9 DRD2 DRG1 DSCAML1 DSP DTL DUS2 DUSP4 DYDC1 DYNC2H1 DYNC2LI1 DYRK3 DYRK4 DZIP1 E2F8 ECT2 EEF1E1 EFCAB5 EFCAB7 EGR3 EHF EIF5 EIF5A2 ELAPOR1 ELAVL3 ELF2 ELF5 ELFN2 ELL2 EML6 ENKUR ENTR1 EPB41L3 EPHA10 EPHA5 EPHA6 EPHB1 EPOP EQTN ERFE ERI2 ERO1B ESPL1 ESRP2 ESYT3 ETFRF1 ETNPPL EVX2 F3 FABP3 FAM107B FAM135A FAM151A FAM161A FAM167A FAM184A FAM220A FAM221B FAM227A FAM229B FAM50B FAM76A FAM78A FAM78B FAM81B FANCD2OS FANCF FAT2 FBXO39 FCHO2 FETUB FEZF1 FGD4 FGF14 FKBP1B FMN1 FMN2 FNDC8 FNTA FOXB1 FOXM1 FOXN1 FPR2 FREM2 FSD1L FSIP1 FTCD FXR1 FZD9 G2E3 G6PC3 GABRG2 GALK2 GALNT10 GALNT3 GALNTL5 GARIN1B GCSAM GDAP1L1 GDF9 GDPD4 GEMIN4 GFAP GFER GHITM GID4 GIT1 GJD4 GKAP1 GLB1L GLDC GLP2R GLRX2 GLT6D1 GMPS GNG3 GNL1 GOLT1A GP2 GPAT4 GPD2 GPN1 GPR158 GPR22 GPR3 GPSM3 GRAMD2A GRAP2 GRHL1 GRIN1 GRIP1 GRK3 GRK4 GRM1 GRM8 GSG1 GSKIP GSTCD GTF2A1L GTF2F1 GTSE1 GUCA2A HABP4 HACE1 HAO2 HAS2 HAUS2 HDAC11 HECW1 HEMGN HENMT1 HEPHL1 HIP1 HIPK1 HK1 HK3 HMBS HMCN1 HMOX2 HNF4A HOOK1 HOXB3 HRG HSD3B2 HSDL2 HSPA14 HSPA4L HYDIN IAH1 ICA1 IFT22 IFT54 IFT56 IFT81 IGSF22 IKBKB IL11 IL1A IL21 IL23R IL31RA INO80C INPP4B INPP5E IPO13 IPO4 IPO5 IQCE IQCH IQCK IQGAP2 IQSEC2 IRAK1BP1 IRF4 IRF8 IRX4 ISM2 ITGB1BP1 ITGB3BP ITIH1 IZUMO4 JAK2 JCAD KALRN KANSL1L KATNAL1 KATNAL2 KATNB1 KCNB2 KCND1 KCNH5 KCNJ4 KCNQ3 KDM2B KHDRBS3 KIAA1328 KIAA2012 KIF15 KIF18A KIF21B KIF23 KIF2C KIF3A KIF3B KIF6 KIFAP3 KLF4 KLF5 KLHL10 KLRG2 KNSTRN KPNA1 KTN1 KY LACTB2 LARP1B LATS2 LCMT1 LEKR1 LETM1 LGR6 LHX1 LHX3 LIG3 LIMK2 LIN7A LIPE LMF2 LMO3 LNP1 LNPEP LNPK LPAR5 LPGAT1 LPIN1 LPP LRIG3 LRRC1 LRRC10B LRRC27 LRRC28 LRRC36 LRRC8B LRWD1 LTB LTF LTN1 LUZP2 LYAR LYPLA1 LYRM7 LYSMD2 LYZ LYZL4 LZTFL1 M1AP MACROD2 MAD2L2 MAEL MAK MAMDC2 MAN2A2 MAN2C1 MAP2 MAP3K13 MAP6 MAP7 MAPK10 MAPK3 MAPK6 MAPRE3 MAPT MASP1 MASP2 MATCAP1 MATCAP2 MBOAT2 MCHR2 MCIDAS MCPH1 MDC1 MDH1B MED9 MEFV MEIG1 MEMO1 MEPCE MESP1 MEX3C MFF MGAT4C MGMT MICU1 MKRN1 MLF1 MLLT10 MMEL1 MMP24 MMP25 MNMIP1 MNX1 MPHOSPH9 MPI MPIG6B MPP2 MPP7 MPV17L MRGBP MRGPRX2 MROH7 MRPL1 MRPL34 MRPL42 MRPS25 MRTFB MSTN MSTO1 MTFR1 MTMR6 MTMR9 MXD1 MYBL1 MYBPC1 MYH15 MYOCD MYOZ1 MYT1 NAALAD2 NAGS NAPEPLD NCAPG2 NCAPH NCKIPSD NDUFAF3 NDUFC1 NECAB1 NECAB3 NECTIN3 NEK10 NELFE NEUROD2 NFIX NGLY1 NHERF1 NKAPL NMBR NME5 NME7 NOL4 NOX4 NPHP1 NPHS2 NPLOC4 NPTX1 NR4A3 NRDC NRG3 NRXN1 NSG2 NSMCE1 NSUN4 NSUN7 NT5C1B NTM NTMT1 NTNG1 NUAK2 NUB1 NUF2 OASL ODAPH ODF2 OIP5 OLR1 ONECUT1 OPN3 OPTN ORAI2 ORC4 OSBP2 OSBPL8 OSER1 OSGIN1 OSTM1 OSTN OTUB2 OVOL1 OXTR P3H1 PABPC1 PACRG PAFAH1B1 PAH PANX3 PAPOLB PAQR3 PAQR5 PAQR9 PASK PCBD1 PCDH10 PCDH17 PCGF5 PCM1 PCMT1 PDE1A PDE4A PDE7A PDE8B PDF PDZRN3 PEDS1 PELI3 PGAM2 PGAP2 PGAP6 PGM1 PGP PHF1 PHF2 PHF7 PHKG1 PHKG2 PHLPP1 PHOSPHO1 PHTF1 PHYHIP PHYHIPL PI4K2B PIAS1 PIEZO2 PIGM PIGN PIH1D2 PIK3C2G PIK3CG PIM1 PINK1 PIP5KL1 PITX3 PKD1L1 PKD2L2 PKDREJ PKIB PKMYT1 PKN3 PLA2G2C PLA2G4A PLAAT5 PLAC8L1 PLBD1 PLCB1 PLCD4 PLCL2 PLCXD3 PLD5 PLEKHA6 PLEKHO1 PLET1 PLK1 PLPP1 PLPP6 PNMA1 PNPLA1 POFUT4 POLQ POM121C POU2F1 POU6F2 PPDPF PPM1A PPP1CC PPP1R1C PPP1R2 PPP1R9A PPP2R1B PPP2R2B PPP2R3C PPP2R5C PPP4R3B PPP4R4 PPP6R1 PRADC1 PRDM8 PRKAA1 PRKAR2A PRKCD PRKN PROK2 PROM2 PROX1 PRRC1 PRSS16 PRTG PSD3 PSIP1 PSMA8 PSME3IP1 PSME4 PSMF1 PSORS1C2 PSTPIP1 PTP4A1 PTPDC1 PTPN20 PWWP2B PXYLP1 R3HCC1L RAB11FIP5 RAB28 RAB8B RABEPK RABL2B RAD18 RAD51AP1 RAD9A RAG2 RALGPS1 RALGPS2 RANBP17 RANBP9 RANGAP1 RASAL2 RASSF4 RASSF8 RB1CC1 RBBP8NL RBKS RBM44 RBM47 RBM4B RBMXL2 RCBTB2 RCC1 RCOR3 RETREG2 RFC4 RFTN2 RFX1 RFX2 RFX3 RGCC RGS18 RGS6 RGSL1 RHBDD3 RHCG RIGI RIN1 RNASE11 RNF138 RNF139 RNF146 RNF157 RNF17 RNF32 RNF38 RNF6 ROGDI RORB RPF2 RPGR RPS6KC1 RRP1B RSL1D1 RSPH14 RSPH3 RSPH6A RSPRY1 RTKN2 RUFY2 RUNX1T1 RWDD2A RXFP1 RXRG SACK1F SAMD11 SAMD4A SAV1 SCLT1 SCML4 SCN5A SCP2D1 SCUBE3 SEC14L1 SEC14L2 SERPINB6 SESN2 SFMBT1 SGCA SGCG SGCZ SGIP1 SGK1 SGMS2 SGO2 SGSM2 SH2D2A SH3BP5 SH3D19 SH3GL3 SH3GLB1 SH3RF2 SHANK2 SHCBP1L SHF SHISA7 SIAH2 SIX6 SKA3 SKOR1 SLC12A1 SLC13A2 SLC16A14 SLC16A7 SLC17A1 SLC17A3 SLC24A1 SLC24A2 SLC24A5 SLC25A32 SLC25A37 SLC25A39 SLC25A46 SLC26A2 SLC26A4 SLC38A9 SLC39A3 SLC41A2 SLC44A5 SLC66A2 SLC6A5 SLC7A11 SLC7A14 SLC7A9 SLC9A9 SLCO5A1 SLIT1 SLX1A SLX4 SMCO1 SMDT1 SMIM13 SMIM14 SMIM9 SMPD3 SNCAIP SNRPB2 SNTA1 SOCS2 SOCS5 SOCS7 SORBS2 SOX30 SOX5 SOX6 SP7 SPA17 SPACA3 SPAG16 SPAG5 SPAM1 SPATA16 SPATA17 SPATA19 SPATA20 SPATA21 SPATA6 SPATA6L SPATA7 SPATC1 SPC24 SPDL1 SPEF2 SPINK4 SPIRE1 SPIRE2 SPMAP2L SPMIP10 SPNS3 SPPL2C SPRED3 SPTBN2 SPTBN4 SRPK1 SRPK2 SRSF12 SSX2IP ST8SIA1 ST8SIA2 STAM2 STAT4 STK17B STK33 STK36 STKLD1 STON2 STPG2 STRADA STRC STRIP2 STXBP5L SUCO SUGP2 SUGT1 SUMO2 SUN3 SVIP SWI5 SYCE1 SYCP1 SYCP2L SYMPK SYTL3 TAF3 TANGO6 TASOR2 TBC1D1 TBL3 TBPL1 TBX4 TBXAS1 TCAF2 TCFL5 TCP11 TDRD3 TDRD6 TDRD7 TEKT1 TENM2 TENT4B TENT5B TES TESK2 TESMIN TEX2 TEX35 TEX9 TFAM TFAP2A TFPI TFR2 TGFB2 TGM5 THAP1 TICRR TIPE1 TKTL2 TLCD3A TLCD3B TMBIM4 TMC5 TMC7 TMCO2 TMCO5A TMED6 TMEM117 TMEM143 TMEM144 TMEM18 TMEM203 TMEM217 TMEM232 TMEM52 TMEM53 TMEM70 TMEM81 TMEM86A TMF1 TNC TNFRSF21 TNKS TNP1 TNRC6C TOMM34 TOPBP1 TOR2A TOX4 TP53INP2 TPGS2 TPRG1L TRAM1 TREM1 TRIM13 TRIM28 TRIM36 TRIM37 TRIM59 TRIM66 TRPV3 TSPAN6 TSSK1B TTBK1 TTBK2 TTC12 TTC23 TTC23L TTC29 TTC39A TTC6 TTC7A TTK TTLL5 TTLL7 TTLL9 TUBA4A TUBB1 TULP3 TULP4 TXNDC17 TXNDC8 TYW2 UBE2J1 UBE2Q2 UBE2U UBN1 UBXN10 UBXN4 UCHL3 UFD1 UIMC1 ULK2 UNC5D URI1 UROS USP1 USP15 USP2 USP25 USP28 USP32 USP38 USP42 USP43 USP44 UTP18 VARS1 VASH2 VIP VPS13A VPS26A VTCN1 VWCE WASHC3 WBP2 WDFY4 WDR43 WDR62 WDR64 WDR72 WDR74 WDTC1 WFDC5 WNT11 WNT3 WNT8A XDH XRRA1 YBX1 YBX2 YBX3 YIF1A YIF1B YIPF4 ZAR1L ZBTB3 ZBTB37 ZBTB8B ZC2HC1C ZC3H14 ZDHHC19 ZDHHC3 ZDHHC4 ZDHHC5 ZFAND4 ZFHX2 ZHX3 ZIC4 ZMAT5 ZMIZ2 ZNF570 ZNF599 ZNF622 ZNF652 ZNF800 ZNF853 ZNRF3 ZP1 ZPBP2 ZSWIM2 ZWINT

Column: Table2.XLSX-Table_S2_4-Unnamed_9
Caption: Click here for additional data file
Genes (1821): A4GALT ABCB10 ABCB7 ABCC1 ABCC5 ABHD14A ABHD14B ABHD15 ABHD4 ABI3BP ABLIM1 ABO ABR ABRACL ABTB1 ACHE ACO1 ACSF2 ACTA2 ACTR2 ACVR1 ACYP2 ADAM19 ADAM23 ADAMTS10 ADAMTS14 ADAMTS19 ADAMTS2 ADAMTS3 ADAMTS5 ADAMTS8 ADCY1 ADCY3 ADCY6 ADCYAP1 ADGRA2 ADGRB2 ADGRG1 ADGRG3 ADGRL2 ADGRV1 ADH5 ADRA1D ADRB2 AEBP1 AFAP1L1 AFAP1L2 AGAP1 AGAP3 AGO4 AHDC1 AIG1 AJAP1 AKAP5 AKAP7 AKAP9 AKT1 ALDH18A1 ALDH1L2 ALDH2 ALPK1 ALS2CL ALX4 AMER1 AMOTL2 AMPD2 AMPD3 ANGPTL2 ANGPTL4 ANK2 ANKH ANKRD23 ANKRD6 ANKZF1 ANO3 ANO6 ANO8 ANP32A ANP32D ANPEP ANTKMT ANTXR1 ANTXR2 ANXA11 ANXA2 ANXA3 ANXA5 ANXA6 AP1S3 APBB1IP APCDD1 APH1A APOB AQP10 AQP3 AR ARAF ARAP1 ARF5 ARHGAP1 ARHGAP18 ARHGAP22 ARHGAP23 ARHGAP31 ARHGAP36 ARHGAP4 ARHGAP44 ARHGDIG ARHGEF12 ARHGEF2 ARHGEF25 ARHGEF28 ARHGEF3 ARHGEF40 ARHGEF9 ARL4C ARL4D ARMCX1 ARMCX2 ARMCX3 ARMCX4 ARNT2 ARPC4 ARPC5 ARPP21 ARSH ARSJ ARSL ARX AS3MT ASB11 ASL ASPHD1 ASS1 ATAT1 ATG4A ATN1 ATP1A1 ATP2A3 ATP2B3 ATP7A ATP8A1 ATP8B1 ATP8B2 ATP8B4 ATP9A ATRX AVIL AXIN2 B2M B3GNT3 B3GNT5 B4GALNT3 BACE1 BACE2 BACH2 BAHCC1 BARX1 BASP1 BATF3 BBOX1 BCAR3 BCHE BCL7A BCORL1 BDKRB2 BEGAIN BEST1 BEX1 BEX2 BHLHE41 BHMT BICD1 BIN1 BIRC6 BIRC7 BLMH BMP1 BMP7 BOK BPIFB4 BRSK1 BST2 BTG2 BTN1A1 BUD23 BZW2 C16orf89 C1QTNF2 C1QTNF6 C1orf198 C1orf21 C1orf210 C2CD2 C2orf72 C3orf52 C4BPB C6orf47 C8orf58 CA10 CA11 CACNA1H CACNA1I CACNA2D2 CACNB3 CACNG7 CADM3 CADM4 CALU CAMK2G CAMKK2 CAPN1 CAPN6 CAPRIN2 CARD10 CARD6 CASC3 CASKIN2 CASP3 CASQ1 CASTOR2 CAVIN1 CAVIN3 CBFA2T3 CBLN1 CBLN2 CCDC22 CCDC68 CCDC69 CCDC8 CCDC80 CCDC85C CCN4 CCNJL CD151 CD19 CD200 CD248 CD276 CD44 CD72 CD93 CD99 CDC42BPG CDC42EP4 CDCA7L CDH10 CDH15 CDH24 CDH3 CDH7 CDK18 CDK5 CDK6 CDKN1B CDR2L CDX2 CERS2 CERS4 CERS6 CGNL1 CHAD CHD3 CHD9 CHEK2 CHGA CHMP4C CHPF CHRD CHRDL1 CHRFAM7A CHRM3 CHRNA4 CHRNA7 CHRNA9 CHST13 CHST2 CHSY3 CIITA CILK1 CKB CKMT2 CLCN2 CLDN1 CLEC11A CLEC18A CLEC18C CLEC2D CLIC1 CLIC4 CLIC5 CLIP2 CLIP3 CLK1 CLN6 CLSTN3 CLU CMPK2 CMTM3 CMTR1 CNKSR2 CNN2 CNP CNPY4 CNTFR CNTN3 CNTN5 COCH COL13A1 COL14A1 COL15A1 COL16A1 COL17A1 COL18A1 COL1A1 COL1A2 COL23A1 COL27A1 COL3A1 COL4A1 COL4A2 COL4A3 COL4A4 COL4A5 COL5A1 COL5A2 COL6A1 COL6A2 COL6A3 COL9A1 COL9A3 COLGALT1 COLGALT2 COPZ2 CORO2B COX7A1 COX8A CP CPB2 CPED1 CPNE3 CPNE8 CPOX CPT2 CPXM2 CRABP2 CREB3L2 CRISPLD1 CRMP1 CRTAP CRYAB CSDC2 CSF1 CSKMT CSNK1E CSRNP3 CTBP1 CTDSPL CTHRC1 CTNND2 CTSA CTSC CTSK CTSL CTSO CTSS CTSW CTSZ CTTNBP2 CUEDC1 CUL7 CX3CL1 CXADR CXCL10 CXCL6 CXCR4 CXXC4 CYB561D1 CYGB CYP26B1 CYP27B1 CYP2J2 CYRIA CYTIP CYYR1 DAB1 DAB2 DACH2 DACT1 DACT2 DAPK1 DBN1 DBNDD1 DBX2 DCBLD1 DCLK2 DCLK3 DCX DDO DDR1 DDX60 DEF8 DEFB121 DENND11 DEPDC1B DEPP1 DERA DGKI DHCR7 DHH DHRSX DHX58 DIP2B DKK1 DKK2 DKK3 DLG2 DLG3 DLK1 DLL1 DLL4 DMTN DNAJC12 DNAJC6 DOCK1 DOCK10 DOCK11 DOCK5 DOK1 DOK4 DOK5 DOK7 DPAGT1 DPM3 DPYS DPYSL2 DPYSL3 DRD1 DRP2 DTX3L DTX4 DUOX2 DUSP19 DUSP26 DUSP5 DUSP7 DUSP8 DYNLT5 DZIP1L E2F2 EBF4 ECRG4 EDA2R EDAR EDNRA EEF1A2 EEF1AKMT3 EFEMP1 EFNA1 EFNA3 EFNA5 EFNB1 EGFLAM EGFR EGR2 EIF2AK2 EIF2AK4 EIF4E3 ELK3 ELN ELOVL6 EMD EML1 EMP2 EMP3 ENO1 ENPP1 ENTPD3 EOMES EPB41L4A EPB41L4B EPHA2 EPHA8 EPHB2 EPHB6 EPHX1 EPN3 ERAP1 ERBB2 ERF ERG28 ERVMER34-1 ESM1 ESRP1 ETS1 ETV7 EVPL EVX1 EXD3 EXOC3L4 EXT1 EXT2 EYA2 EYA4 FADS2 FAM111A FAM120C FAM124A FAM131B FAM20A FAM20C FAM234B FAM241B FAM89A FAN1 FAT4 FAXC FBL FBLIM1 FBLN2 FBLN5 FBN1 FBXL22 FBXL4 FBXO32 FCGRT FCRLB FDXR FERMT2 FES FEZF2 FGD1 FGF1 FGF10 FGF12 FGF5 FGFR1 FGFR4 FGFRL1 FH FHDC1 FHL2 FHL3 FHOD3 FIBIN FILIP1L FJX1 FKBP10 FLNA FLNB FLNC FLOT1 FLOT2 FLT1 FMO4 FMO5 FN1 FOXA2 FOXJ2 FOXL1 FOXO3 FOXO4 FOXP2 FOXRED2 FOXS1 FRAS1 FREM1 FRMD4B FRMD7 FRMPD1 FSCN1 FST FSTL1 FSTL3 FUNDC1 FURIN FXYD6 FYB2 FZD1 FZD10 FZD2 FZD4 FZD8 G6PD GAB1 GABBR2 GABRA2 GABRB2 GAD1 GADD45G GAGE1 GAL3ST4 GAPDH GAS2 GAS7 GASK1A GATA1 GATA2 GATA4 GATM GBP1 GCK GDA GDF6 GDNF GDPD5 GEMIN8 GFI1 GFRA1 GGH GIMAP1 GIMAP4 GJB6 GJD2 GLI1 GLIPR2 GLIS3 GLMP GLRB GNA14 GNAL GNAS GNB1L GNB2 GNB4 GNB5 GNL3L GNMT GP9 GPAT3 GPC1 GPC3 GPC6 GPKOW GPR143 GPR173 GPR27 GPR37 GPR83 GPR85 GPRASP2 GPRASP3 GPRC5B GPRC5C GPRIN3 GPT2 GPX1 GPX8 GRAMD2B GRAMD4 GRB10 GRB7 GREM2 GRHPR GRIK3 GSDMD GSTO1 GULP1 GVQW3 GYS1 H1-3 HAAO HADH HAPLN1 HAPLN3 HARS1 HAS1 HBEGF HCK HDAC10 HDAC8 HDDC3 HEBP2 HES7 HGSNAT HHIP HHIPL1 HIC1 HIVEP2 HLA-DRA HMGN3 HNRNPA1 HOMER2 HOXA6 HOXA7 HOXB5 HOXB8 HOXC6 HOXD1 HOXD9 HR HRH1 HRK HS3ST3A1 HS3ST3B1 HS3ST4 HS6ST1 HS6ST2 HSD17B1 HSD17B10 HSD3B7 HSH2D HSP90AB1 HSPB1 HSPB8 HSPG2 HTR4 HTRA1 HVCN1 ICOSLG ID2 ID3 IDH2 IDH3G IDUA IER2 IER5L IFI16 IFI27L2 IFI30 IFI35 IFI44 IFI44L IFI6 IFIT3 IFITM1 IFITM3 IFNAR2 IFNGR2 IGDCC4 IGF1R IGF2 IGF2BP1 IGF2BP2 IGFBP2 IGFBP3 IGFBP4 IGFBP5 IGFN1 IGLON5 IGSF3 IGSF9B IKZF2 IL12B IL17RB IL17RC IL17RD IL1R2 IL1RAPL2 IL33 IL36R IMPDH1 INHA INHBA INHBB INPP5A INSR INTS6L IPCEF1 IQCJ-SCHIP1 IQSEC3 IRAG1 IRAK3 IRF1 IRF2 IRF2BP2 IRF5 IRF6 IRF9 IRS1 IRS4 IRX2 ISG15 ISOC2 ITGA6 ITGB1BP2 ITGB8 ITIH5 ITM2A ITPR3 JAK1 JAK3 JDP2 JUN JUND JUP KANK1 KANK2 KANK4 KCNA4 KCNAB3 KCNC4 KCNIP1 KCNIP2 KCNIP3 KCNJ14 KCNK5 KCNMA1 KCNQ4 KCNQ5 KCNS3 KCNT1 KCTD1 KCTD12 KDELR1 KDELR3 KHSRP KIF26A KIF3C KIF5A KIF7 KIRREL1 KITLG KLC4 KLF12 KLF13 KLF6 KLF7 KLF8 KLHDC8A KLHDC8B KLHL13 KLHL29 KLRG1 KMT2A KMT2C KMT2D KMT5C KRT222 KRT77 KYAT1 LAMA4 LAMB1 LAMB2 LAMC1 LAMC2 LAMC3 LAMP3 LAMTOR4 LAMTOR5 LANCL3 LARGE1 LCNL1 LDB1 LDB2 LDLRAD4 LEP LFNG LGALS9 LGI3 LGSN LHX2 LIF LIG1 LIMD1 LIMK1 LINGO1 LIX1L LLGL1 LMCD1 LMO1 LMO4 LMTK1 LMX1B LONRF2 LPCAT1 LPCAT4 LRCH2 LRFN3 LRFN4 LRFN5 LRIG1 LRP1 LRP12 LRRC32 LRRC75B LRRC8A LRRC8D LRRK1 LRRK2 LRRN2 LRRN3 LRRTM1 LSMEM2 LTA4H LTBP1 LTBP2 LTBP3 LTBP4 LUM LURAP1 LY6H LYPD6 LYPD6B LYPLAL1 LZTS3 MACF1 MACROH2A2 MAF MAFB MAGED2 MAGEE2 MAGEF1 MAGI1 MAL MAMDC4 MAML2 MAP1B MAP3K21 MAP3K8 MAP7D1 MAP7D2 MAPK1 MAPK14 MAPK4 MAPKAPK3 MAPRE2 MARCHF4 MARCHF9 MARCKSL1 MARVELD1 MAST4 MBNL2 MBTPS1 MCAM MCF2L MCF2L2 MCM2 MCUR1 MDFI MDK MEGF11 MEGF8 MEIS2 METAP1 METRN METRNL MFAP4 MFGE8 MFHAS1 MFSD6 MGAT4B MGST2 MGST3 MICAL2 MID2 MIDEAS MIEF2 MINAR1 MKX MLLT3 MMGT1 MMP14 MMP15 MMP2 MOB3C MOCOS MORC4 MOSPD1 MPP1 MPP3 MPPED1 MPPED2 MPRIP MPST MPZL1 MRAP2 MRAS MRC2 MREG MRO MRPS2 MRPS34 MSC MSI2 MSL3 MSN MSR1 MSX1 MTARC2 MTCH1 MTCL2 MTCL3 MTHFD1 MTMR1 MTMR7 MTSS2 MTURN MTUS2 MX1 MXRA5 MYADM MYBPC2 MYCN MYD88 MYH6 MYH9 MYL5 MYO1C MYO1E MYO1G MYOM2 MYRF N4BP2L1 NAGPA NALF2 NANOS2 NANOS3 NAPB NAPSA NAT14 NAV1 NBDY NDP NDRG4 NDST3 NEBL NECTIN4 NEDD4 NEDD9 NEFM NEIL1 NELFB NES NFE2L3 NFIB NFIL3 NFKB1 NFKBIE NGFR NICOL1 NID1 NID2 NIN NIPA1 NIPAL4 NIPSNAP2 NKAIN2 NLGN3 NLRC5 NLRX1 NME4 NMUR1 NNT NONO NOP53 NOTCH1 NOXA1 NPAS3 NPC2 NPDC1 NPNT NPSR1 NR2F1 NR3C1 NREP NRG1 NRIP1 NRN1 NRP1 NSG1 NTAQ1 NTN4 NTRK1 NTRK3 NUCB1 NUDT14 NUDT5 NUP210 NWD2 NYAP1 NYNRIN OAS1 OAS3 OBSL1 OCLN OGFRL1 OGT OLFM1 OLFML1 OPHN1 OSBPL5 OSBPL6 OSBPL7 OSCAR OSR1 OST4 OTUD7A OVOL2 P2RY2 P3H4 PABPC4 PABPC4L PACSIN1 PAGE1 PALD1 PALLD PALM PALM3 PAM PANX1 PANX2 PAPPA PAPSS1 PAPSS2 PARD6G PARP15 PARP9 PARVA PAX3 PAX6 PAX8 PBDC1 PBX2 PCDH11X PCDH11Y PCDH18 PCDH7 PCK2 PCLO PCNX1 PDCD1 PDE4B PDGFA PDGFB PDGFRA PDGFRB PDLIM3 PDXP PDZD11 PEG10 PERP PFKFB3 PFKL PGBD5 PGGHG PGLYRP2 PGM2 PGRMC1 PHACTR3 PHAX PHEX PHF13 PHF19 PHKA1 PHKA2 PHLDB2 PI15 PIANP PIGO PIK3R1 PIP4K2A PIWIL4 PKD2 PKIA PKN1 PKP1 PKP2 PLA1A PLAGL1 PLAT PLCH1 PLD1 PLD2 PLEK2 PLEKHA2 PLEKHG1 PLGRKT PLOD1 PLOD2 PLP1 PLS3 PLSCR3 PLSCR4 PLXDC2 PLXNA1 PLXNA2 PLXNA3 PLXNB1 PLXNC1 PMEPA1 PMP22 PNMA3 POFUT1 POGLUT1 POGLUT2 POGLUT3 POLA1 POMT2 POSTN POU2AF3 POU3F2 POU5F1 POU5F1B PPARA PPFIA2 PPM1J PPP1R14A PPP1R26 PPP1R3D PPP1R3F PPP3CA PPP3R1 PPT2 PRAM1 PRDM11 PRDX2 PRELID1 PRELP PREP PREX1 PRICKLE1 PRKAG2 PRKAR2B PRKCE PRKCH PRKCZ PRKD1 PRKG2 PRKX PRLR PRMT2IP PRPS2 PRR12 PRR32 PRR36 PRR5 PRRG4 PRRT3 PRRX2 PRSS12 PRUNE1 PSAT1 PSD2 PSEN2 PSMB9 PSME1 PTCH1 PTER PTGDR PTGFRN PTGIS PTK7 PTMS PTPN11 PTPN5 PTPN6 PTPRD PTPRG PTPRJ PTPRK PTPRQ PVALB PXDC1 PYCARD PYCR2 PYGB RAB11FIP3 RAB12 RAB38 RAB39B RAB6B RAB7B RAB9A RAC2 RACK1 RAD21 RALGAPA2 RALYL RAP1GAP2 RAP2B RAPGEF3 RAPGEF4 RASGRP1 RASL11B RASL12 RASSF9 RAVER2 RBBP5 RBM28 RBM3 RBM38 RBM43 RBMX RBPMS2 RCAN2 RCAN3 RCOR2 RCVRN REEP2 RELL2 REM1 RET REX1BD RFX6 RGMA RGS17 RGS4 RGS7BP RHBDF1 RHBDL3 RHOQ RILPL1 RIMS4 RIN2 RIPK4 RNASEH2C RNASEL RNF122 RNF150 RNF152 RNF213 RNF39 RNH1 RNPEPL1 ROBO1 ROBO2 ROR2 RPGR RPL10A RPL18 RPL29 RPL35 RPL36 RPL37 RPL39 RPL3L RPL4 RPL9 RPLP2 RPS11 RPS16 RPS6KA6 RPSA RRAD RRAGD RSAD2 RSPO1 RTL5 RTL9 RTP4 S100A6 S100B SACK1B SALL1 SALL2 SALL3 SAMD14 SAMD5 SAP30L SAT1 SCAI SCARA3 SCARB2 SCARF2 SCD5 SCG5 SCHIP1 SCN1A SCN4B SCNN1B SCPEP1 SCRG1 SCRN1 SCUBE1 SDC1 SDC2 SDC3 SDHAF4 SDSL SEL1L3 SELENON SELENOO SELPLG SEMA3B SEMA3C SEMA3F SEMA5A SEMA6D SEPTIN6 SEPTIN8 SERINC5 SERPINA1 SERPIND1 SERPINE2 SERPINF2 SERPINH1 SERPINI1 SERTAD4 SFRP1 SGCD SGSM1 SH2B2 SH3BGRL SH3BP1 SH3BP2 SH3GL2 SH3GLB2 SH3PXD2A SHISA5 SHISA9 SHROOM1 SHROOM2 SIDT2 SIGLEC14 SIPA1L2 SIX4 SKP2 SLC12A4 SLC12A7 SLC12A9 SLC13A4 SLC15A3 SLC16A12 SLC16A3 SLC1A1 SLC1A2 SLC1A6 SLC22A17 SLC22A23 SLC23A1 SLC25A22 SLC25A27 SLC25A5 SLC25A6 SLC26A11 SLC26A3 SLC30A4 SLC30A8 SLC31A2 SLC34A2 SLC35D2 SLC35F3 SLC35F4 SLC38A1 SLC38A2 SLC38A5 SLC39A1 SLC39A12 SLC40A1 SLC41A1 SLC43A1 SLC44A1 SLC44A2 SLC45A3 SLC4A2 SLC4A3 SLC5A12 SLC5A8 SLC6A9 SLC71A2 SLC8A1 SLCO3A1 SLFN5 SLIT2 SLITRK1 SLITRK5 SMAD3 SMAD4 SMAD7 SMARCA1 SMARCD3 SMIM15 SMIM24 SMIM29 SMO SMPDL3A SMPX SMTNL2 SMYD2 SNAPC3 SNCA SNED1 SNX18 SNX21 SNX24 SNX31 SNX33 SNX7 SOBP SORBS1 SORCS1 SOX12 SP100 SPARC SPEG SPRY2 SPSB1 SPSB4 SPTLC3 SQOR SRGAP1 SRRM3 SSBP3 SSH3 SSPN SSR2 ST3GAL2 ST3GAL4 ST3GAL6 ST6GAL1 ST6GAL2 ST6GALNAC3 ST6GALNAC6 STAC STAC2 STAG2 STAMBPL1 STARD3 STARD5 STAT1 STAT2 STAU2 STC1 STEAP2 STEAP3 STEEP1 STK26 STMN4 STOML2 STOX1 STX10 STX11 STX1A STX1B STX6 SULF2 SUMF1 SUSD4 SV2A SYNC SYNE2 SYNGR3 SYNPO SYNPR SYT11 SYT2 SYT3 SYTL4 TAB1 TAC3 TACC2 TAF7 TAFA1 TAFA5 TAFAZZIN TAGLN2 TAGLN3 TAP1 TAP2 TAPBPL TBC1D16 TBC1D30 TBC1D9 TBL1X TBL1Y TBX18 TBX2 TBX21 TBX3 TCAF1 TCAP TCEA3 TCEAL1 TCEAL3 TCEAL5 TCEAL7 TCEAL9 TCF21 TCF3 TCF7L1 TCIM TEAD1 TEAD2 TEC TELO2 TENM1 TENT4A TEP1 TESC TET2 TET3 TFAP2C TFAP2D TFAP4 TFCP2L1 TFE3 TFPI2 TGFB1I1 TGFBI TGIF1 THBD THBS4 THEMIS THRB THSD7A TICAM2 TIMCC TIMM8A TLE5 TLR2 TLR5 TLR9 TMC8 TMEM100 TMEM120B TMEM132A TMEM132D TMEM14A TMEM151B TMEM161A TMEM163 TMEM171 TMEM178A TMEM185A TMEM200B TMEM200C TMEM212 TMEM221 TMEM229B TMEM255A TMEM35A TMEM38A TMEM59L TMEM63A TMEM98 TMLHE TMOD1 TMPRSS11A TMPRSS2 TMPRSS3 TMTC4 TNFAIP1 TNFAIP6 TNFRSF12A TNFRSF14 TNFSF11 TNFSF15 TNRC18 TOX TOX3 TP53 TP73 TPCN2 TPM4 TPT1 TRABD2B TRAF1 TRANK1 TRIB1 TRIL TRIM10 TRIM25 TRIM27 TRIM29 TRIM6 TRIM7 TRIM8 TRMT9B TRNP1 TRPC5 TRPV1 TRPV4 TSC22D3 TSHZ3 TSPAN11 TSPAN12 TSPAN18 TSPAN2 TSPAN4 TSPAN7 TSPOAP1 TSPYL2 TTC7B TTC9 TTL TTLL12 TUBA1A TUBA1C TUBB TUBB2A TUBB2B TWIST1 TWSG1 UBAP1L UBASH3B UBE2L6 UBE2QL1 UBL4A UBL7 UBQLN2 UCHL1 UGDH UGT1A1 UNC5A UNC93B1 UNKL URB1 URGCP USH1G USP11 USP18 USP22 USP35 USP9X UTP14C UTRN VAMP5 VANGL1 VANGL2 VASP VAT1L VCAM1 VCAN VCL VDR VEGFA VEGFB VENTX VGLL2 VGLL4 VIM VKORC1 VNN1 VOPP1 VPS26B VPS37D VSTM2A VWA5A VWDE WASHC2A WASHC2C WASHC5 WDR13 WDR45 WDR81 WFDC2 WFIKKN2 WIPF1 WLS WNT4 WNT5A WNT9A WSCD1 WSCD2 WTIP WWTR1 XAGE3 XKR4 XTBD1 XYLB YPEL2 YPEL3 YPEL4 ZBED3 ZBED6 ZBED8 ZBTB1 ZBTB14 ZBTB25 ZBTB38 ZBTB4 ZBTB47 ZBTB7C ZBTB8A ZC3H12B ZC3H7B ZC3HAV1L ZC4H2 ZCCHC4 ZDHHC2 ZDHHC8 ZEB2 ZFAND5 ZFHX3 ZFP1 ZFP3 ZFP64 ZFPM2 ZFTA ZFYVE28 ZG16B ZHX2 ZIC1 ZMAT1 ZMAT3 ZMIZ1 ZMYM3 ZNF180 ZNF195 ZNF219 ZNF282 ZNF322 ZNF331 ZNF362 ZNF366 ZNF395 ZNF41 ZNF423 ZNF449 ZNF462 ZNF467 ZNF517 ZNF519 ZNF521 ZNF579 ZNF618 ZNF630 ZNF674 ZNF7 ZNF703 ZNF704 ZNF710 ZNF711 ZNF75D ZNF771 ZNF804A ZNHIT3 ZSWIM9 ZXDC ZYX
